Paper: PMC7569422
Gene lists read by software from the paper's tables and supplementary files (Rummagene). Names were converted to human gene symbols, whatever the organism studied; row order is not kept.

Column: 8860788.f1.docx-0-Gene_symbol
Caption: The detailed information of fold change and significance of these sixteen genes are shown in Table S1  Click here for additional data file
Genes (16): BMP8B BOD1 CTNNBIP1 FZD5 GREM1 IFNG IL17B LATS2 LRP2 NAMPT PRKACB RBPJL SEL1L STK36 TCF15 WNT4
